Paper: PMC6483243
Source: Rummagene, which extracts columns of genes from supplementary tables. Genes are given as human symbols even where the study used another organism, and not in the table's order.

Column: pcbi.1006867.s013.xlsx-Sheet1-The_Hallmark_Gene_Sets_have_come_from_Liberzon_et_al_2015_The_Molecular_Signatures_Database_Hallmark_Gene_Set_Collection_Cell_Systems_1_417_425
Caption: in the models that are associated with cancer hallmarks (Fig K in S1 Text; **S12 Table**)  Cancer hall mark gene sets.(XLSX)  Click here for additional data file
Genes (197): ABCA1 ACACA ACLY ACSL3 ADA ADCY2 ADCY6 AK1 AK3 AK4 ALDOA AMD1 ANPEP APRT AQP9 ASNS ATP2B1 ATP5MC1 ATP6V1D BCAP31 BCAT1 BMP1 CANT1 CD38 CDA CHST2 CMPK2 COPA CTH CYP51A1 DAD1 DGUOK DHCR24 DHCR7 DHFR DPYD DPYSL3 DTYMK DUT EBP EIF4E ELOVL5 ELOVL6 ENO1 ENO2 EPRS1 FADS1 FADS2 FUCA1 G6PD GAPDH GBE1 GCH1 GCLC GLA GLRX GMPR2 GMPS GOT1 GPI GPX1 GPX3 GPX4 GPX7 GSR GSTM1 GUCY2D GUK1 HAS2 HIF1A HK2 HMBS HMGCR HMGCS1 HMOX1 HPRT1 IDH1 IDI1 IMPDH2 ITPA KCNJ8 LBR LDHA LPL LTA4H ME1 MTHFD2 MTHFD2L MYLK NAMPT NELFCD NME1 NME3 NME4 NNMT NPR2 NT5C NT5E NUDT9 ODC1 P4HA1 PAFAH1B1 PDE4B PDE6G PDK1 PFKL PGK1 PGM1 PHGDH PIK3R3 PIK3R5 PIKFYVE PLA2G12A PLCB1 PLCB2 PLCG1 PNP POLA1 POLA2 POLB POLD1 POLD3 POLD4 POLE POLE4 POLH POLL POLQ POLR1C POLR1D POLR1H POLR2A POLR2C POLR2D POLR2E POLR2F POLR2G POLR2H POLR2I POLR2J POLR2K POLR3C POLR3G POLR3GL PPA1 PPP1CA PPT1 PRDX1 PSAT1 PSPH PTEN QDPR RDH11 REV3L RFC5 RPN1 RRM2 RRM2B SAT1 SCD SEC11A SGMS2 SHMT2 SLC11A2 SLC1A2 SLC1A4 SLC1A5 SLC20A1 SLC28A2 SLC2A1 SLC2A3 SLC37A4 SLC38A1 SLC4A4 SLC6A6 SLC6A8 SLC7A1 SLC7A11 SLC7A2 SLC7A5 SLCO2A1 SOD1 SOD2 SORD SPHK1 SQLE SRD5A1 STARD4 TAF9 TENT4A TM7SF2 TPI1 TXNRD1 TYMS UCK2 UMPS WARS1

Column: pcbi.1006867.s012.xlsx-Sheet1-Unnamed_1
Caption: protection, we compared our model simulations to a collection of known anti-cancer drug targets (**S11 Table**)  Collection of known anti-cancer drug targets.(XLSX)  Click here for additional data file
Genes (305): ABAT ABCA1 ABCB11 ABCC1 ABCC3 ABCC4 ABO ACAD8 ACADM ACADSB ACAT1 ACAT2 ACHE ACSL3 ACSL4 ADA ADCY1 ADCY7 ADH1A ADH1B ADH1C ADH5 ADH7 ADSL AGXT AHCY AK1 AKR1B1 AKR1C1 ALAD ALDH2 ALDH5A1 ALDOA ALOX15 ALOX5 ALPG AMD1 AMPD1 AMPD2 AMPD3 AMT AMY1A AMY2A ANPEP AOC3 ARG2 ARSA ATIC ATP1A1 ATP4A ATP4B ATP5F1D B3GAT1 B3GAT3 BCAT1 BCAT2 BHMT BLVRB CA1 CA12 CA2 CA4 CANT1 CAT CBR1 CBS CDA CDIPT CHIT1 CLC CMPK1 COMT COX6C CPT1A CPT2 CRAT CROT CYP11B1 CYP17A1 CYP19A1 CYP1B1 CYP2A6 CYP2C8 CYP2C9 CYP2D6 CYP3A4 CYP3A5 CYP51A1 DBH DCK DCXR DDC DHFR DHODH DOT1L DPYD DTYMK DUT ECI1 ENPP1 EXT1 EXT2 FASN FDPS FECH FH G6PD GAA GALE GALK1 GALNS GAPDH GART GATM GBA1 GCDH GCH1 GCK GGH GK GLA GLO1 GLUD1 GMDS GMPR GMPR2 GMPS GNMT GNPDA1 GPI GSR GSS GSTM1 GSTZ1 GUSB HADH HAGH HEXB HK1 HMGCL HMGCR HMOX1 HNMT HPD HPRT1 HS3ST3A1 HSD11B1 HSD17B1 HSD17B10 HSD17B4 HSD3B1 HSD3B2 IDH1 IDH2 IMPA1 IMPA2 IMPDH1 IMPDH2 INPP1 ITPKA IVD KDSR KYAT1 LDHA LDHB LPL LSS LTA4H MAN1B1 MAOA MAOB ME2 MGAM MMUT MPO MT-CO1 MT-CYB MT-ND1 MTAP MTHFD1 MTR NDST1 NDUFC2 NEU1 NME1 NME2 NMNAT1 NMNAT3 NNT NOS2 NOS3 NPR1 NPR2 NT5C2 NT5E NT5M NUDT9 OAT ODC1 OTC P4HA1 PAFAH1B2 PAH PANK1 PAPSS1 PCK1 PDE10A PDE1B PDE2A PDE3A PDE3B PDE4A PDE4B PDE4C PDE4D PDE5A PDE7A PDE7B PDE9A PFKFB1 PHYH PIK3CA PIK3CG PIK3R1 PKLR PLA2G10 PLA2G2A PLA2G4A PLA2G6 PLCL1 PLOD1 PNLIP PNMT PNPO PPAT PPCDC PRDX2 PTEN PTGIS PTGS1 PTGS2 PYGL QDPR RFK RPN1 RRM1 SAT1 SDHB SDHC SDHD SHMT1 SI SLC12A1 SLC12A2 SLC12A3 SLC12A4 SLC12A5 SLC12A6 SLC12A7 SLC15A2 SLC18A2 SLC22A4 SLC22A5 SLC25A20 SLC25A4 SLC25A5 SLC25A6 SLC29A1 SLC2A1 SLC6A1 SLC6A2 SLC6A3 SLC6A4 SLC7A11 SLC9A1 SLCO1B1 SLCO2B1 SOAT1 SORD SPR SQLE SRD5A1 SRD5A2 STS SULT1A1 SULT1E1 SULT2A1 SULT2B1 SUOX TBXAS1 TH TK1 TPH1 TPO TXNRD1 TYMP TYMS TYR UAP1 UCK2 UGCG UGT2B28 UQCRC1 UROD XDH
